Paper: PMC11907546
Gene lists read by software from the paper's tables and supplementary files (Rummagene). Names were converted to human gene symbols, whatever the organism studied; row order is not kept.

Column: sj-docx-1-tau-10.1177_17562872251322648.docx-0-Genes_Tested_with_Indeterminate_Results
Genes (22): ACVR1B, BTK, COL2A1, DACH1, ELOC, MED12, NOTCH3, PIK3CB, PIK3R2, PLCB4, POLD2, PRDM6, PRKACA, PRKD1, PTPN11, PTPRD, RASA1, SMARCA2, STAG2, TRAF7, TRIM28, XRCC1

Column: sj-docx-1-tau-10.1177_17562872251322648.docx-1-Cancer_relevant_high_read-depth_genes_with_only_partial_exon_coverage
Genes (40): ARID1B, ASXL2, CDH23, CDKN1C, CHEK2, CYP2D6, DIS3L2, EIF1AX, FAT3, FLT4, FOXO3, HSP90AA1, HSP90AB1, KMT2C, MAGI2, MAML2, MLLT3, NCOR1, NOTCH2, NSD3, PDE4DIP, PMS2, RAC1, RAD52, RANBP2, RB1, RHEB, RPL10, RPL22, SBDS, SET, SMC3, SRSF3, STAT5B, SUZ12, TCEA1, TOP3B, TSHZ3, USP6, ZFHX3
